Paper: PMC8864194
Source: Rummagene, which extracts columns of genes from supplementary tables. Genes are given as human symbols even where the study used another organism, and not in the table's order.

Column: mmc3.docx-0-Gene
Caption: Supplementary data 3
Genes (173): ACAN ADAMTS6 AMPH ANGPTL5 ANKLE1 AOAH AOPEP APOD ARHGAP27 ASPM ATP8B1 AURKB BLM BMPER C1orf115 CALD1 CAPN6 CCDC186 CCL3L1 CCM2L CCNB2 CD99 CDCA3 CDCA8 CENPE CENPF CENPU CEP72 CLEC1A CLEC2B CMTM5 CMTM8 CNMD COL10A1 COL11A1 COL11A2 COL1A1 COL27A1 COL2A1 COLGALT2 CPA1 CPXM2 CRABP1 CREB5 CRISPLD2 CTHRC1 CXCL12 DBNDD2 DDAH2 DIAPH3 DLK1 ECRG4 EDNRA ENO1 ENTPD1 EPYC EXO1 EXTL1 FAM124B FBLN7 FBP1 FIBIN FKBP11 FLT4 FRZB GAS2 GATA2 GFRA2 GPI GPR4 H2AZ2 HAPLN1 HERC6 HHEX HMGB2 HOXA10 HOXA7 IFI44L IFNLR1 IL19 ISL2 ITM2C JADE1 KANK1 KANK3 KCNE4 KIF15 KIF20B KIFC1 KRT14 LIX1 LRFN4 LRIG1 LRIG3 LRP11 LRRN1 LUM MAD2L1 MARCKS MATN1 MATN3 MATN4 MGAM MGST1 MPZ MTHFD1 MXD3 NASP NCAPG2 NDN NEDD4 NIPAL2 NNAT NOG NOSTRIN NUF2 NUSAP1 OGN OSTN P3H3 PCDH18 PCOLCE PGAM1 PGK1 PLVAP PRELP PTMA PYCR1 PYGB RCAN1 RGS2 RND3 RPS6 RSPO3 RUNX1T1 SCRG1 SELL SELP SEMA3A SEMA6A SERINC2 SERPINH1 SGO1 SHE SLC2A5 SLC5A10 SNAI1 SORBS2 SOX5 SOX9 SPAAR SVIL TBXA2R TCF4 TCFL5 TENT5A TGFB3 THBS1 THSD1 TM4SF18 TMSB10 TOP1MT TOP2A TPX2 TRPC4 TSC22D1 UBE2C VILL VWA1 VWF XKR5 ZFP42 ZNF385D
